Source: Rummagene, which extracts columns of genes from supplementary tables. Genes are given as human symbols even where the study used another organism, and not in the table's order.

Genes (56): ACAP1, AK1, ARL16, C1QTNF7, ECHDC3, ENY2, ERG28, EVI2B, GAPVD1, GTPBP6, HDAC3, HMG20A, HSF4, HSPA4L, HYOU1, INTS6L, IRX5, KPNA6, MALSU1, MED18, MMADHC, NEK9, NVL, PAG1, PCLO, PITPNM1, PKN2, PLBD1, PLPPR2, PRR13, PSMD2, PSMD3, RANBP3L, RASSF5, RBMS2, RBPJ, RBPMS2, RHOBTB3, RYR2, SLC25A13, SLC46A2, SMPD1, SPACA6, SURF1, SYF2, TBC1D12, THSD7B, TIMM9, TMEM234, TMEM68, TOMM22, TRIM47, TXN, UBE2A, UTP25, XRCC1
Column: Supplementary_Data2.pdf-411-TMEM220

Genes (59): ALDH3A1, AMD1, ANKRD29, AP2A1, ATL2, ATP2C2, CACNA2D2, CBLB, CPTP, CTPS1, DENND1C, DNAJC10, DZIP3, EFNB3, ERBB2, ERC1, FAH, FAM120C, FAM89B, GABARAPL2, GCH1, HACD3, HMOX2, HNRNPA3, HPS6, INO80C, LMO3, MFAP2, MLF2, NKX2-8, NOP53, NSUN2, NUMBL, OCIAD1, OPN3, PKP4, PLEKHG1, PSD4, PXMP4, RUFY2, SAV1, SCARF1, SEMA4A, SEPTIN4, SLC25A33, SMARCD2, SNX17, SPECC1L, SPEN, TIMM50, TMEM219, TMEM273, TMEM39B, TOM1L2, TRIP4, TXN, ZBTB10, ZNF672, ZNF703
Column: Supplementary_Data2.pdf-412-FUNDC2

Genes (58): AFF3, ANKRD54, ANXA2, ARL6IP4, ATP13A4, ATP2C1, B3GNT8, C1GALT1, CACHD1, CHRDL1, CSAD, CYSLTR1, EIF2S2, EIF2S3B, FAAH2, FPR1, GALC, GARRE1, GBA1, GPIHBP1, HIRIP3, LAMC2, LIG3, MAP3K10, MAP3K14, MAP7D1, MTCH1, NABP2, PAOX, PGRMC2, PHC1, PIGK, PIGS, PLEKHA1, PPARG, PSTPIP1, PTPN14, RAB26, RAPGEF2, RB1CC1, RNGTT, SCLY, SERBP1, SGCA, SLC12A2, SLC46A1, SMCO4, SNPH, STAM, STARD10, STK25, SYTL1, TGFBRAP1, TGIF1, TMEM94, UBA7, WASHC4, ZNF524
Column: Supplementary_Data2.pdf-413-HS3ST4

Genes (59): ACADS, ANKRD54, ARF5, ATP6V1G2, BIVM, COPS7A, COQ5, CRAMP1, CYB5B, CYRIA, DDA1, DNAJC27, EPHB6, EPS8, ERMP1, ERO1B, ESYT1, ETV1, FJX1, GAS1, GLIPR1, GPN3, HAUS2, HNRNPK, IFITM3, IMPA1, KCNJ5, KCNQ4, KMT5C, LPAR1, MCM9, MTIF3, MYO6, MYRF, NEXN, NKTR, NLGN2, OSER1, P4HA1, PBDC1, PIK3CG, PPM1L, PUM1, RUBCNL, SCAF8, SCAP, SCUBE2, SETD9, SLC29A3, SLC35F3, SRSF4, ST3GAL4, TCEAL7, TGFBR3, TMEM200B, WHR1, ZFYVE26, ZNF337, ZSCAN26
Column: Supplementary_Data2.pdf-414-HARS

Genes (59): ARHGAP31, ARHGAP35, CBR1, CCL21, CD207, CD2AP, CHST3, COL6A6, CSGALNACT1, CTSA, CTSB, DIXDC1, DPYD, DYRK1A, ECI1, EIF2D, FBXO44, GALE, GALM, GPSM3, HSBP1, KAT5, LAMC3, LMO4, MINDY2, NBL1, NDUFA9, OR5P2, ORMDL2, P2RX1, PHF6, PLA2G12B, PPDPF, PRKG1, PRR12, RAD51C, RAI14, RNH1, SHISAL1, SLC37A2, SPRYD3, STK38, SYDE1, TCEA1, TCF7L1, TET3, TMEM54, TOPORS, TRPC6, TTC33, UBE2V1, VPS16, VSIG10, WBP2, WDR25, WWC1, XPO7, ZDHHC12, ZNF264
Column: Supplementary_Data2.pdf-415-NANS

Genes (57): ARL3, ARSA, ATP6V1H, CD22, CDAN1, CHML, COPE, COX10, DCK, EIF4E2, ERO1B, FKBP9, GATC, IFI44, KIF22, KLHL6, LAMTOR1, LARP4B, LGR6, LRRK1, MAGI1, MBD2, MMADHC, MORC2, NAIP, NEK4, NIT2, NPC2, ODAD1, PCSK9, PET117, PLAG1, PPP2R2C, PRICKLE3, PRKG1, RALGDS, RASL12, RFLNA, RIDA, RIN2, RIOK3, RNF43, SCN1A, SELENON, SHLD1, SLC67A1, SRF, STK4, TBCE, TEX261, TTC38, USP1, VPS29, WAC, WDR47, ZNF286A, ZNF493
Column: Supplementary_Data2.pdf-416-ZNF839

Genes (59): ABLIM2, ABT1, ACKR3, ADRB1, ALDH1A3, ATP5MJ, BFAR, CAVIN2, CBL, CCNT1, CD8A, CDS1, CNPY3, COL4A1, DNAJC3, DUSP4, FAM107B, FER, FGFBP2, GLB1, GON7, HACL2, HAUS2, IGFBP7, IGFN1, ITCH, LSM4, LYN, MAPK11, MED8, MSL2, NFAM1, NIPSNAP2, NXT1, PACS1, PCGF1, PPP6R2, PRPS1, REM1, RENBP, RRS1, SCAF1, SCUBE1, SEC31B, SNAPC2, SNRNP70, STRAP, SYNGAP1, TAF4B, TBC1D17, TFF3, TIMM44, TMX3, WDR46, ZDHHC15, ZNF384, ZNF398, ZNF609, ZNF830
Column: Supplementary_Data2.pdf-417-EBP

Genes (58): ACP6, AKAP13, ARHGAP30, BAALC, BCAT2, CLASRP, CLDN11, CNN3, CNPPD1, CTR9, CUL9, DLX6, DMXL1, DOCK8, FOXO4, GPR162, GTF2E2, HMCN1, HMGCL, KCTD3, LAMTOR2, LTV1, MAGEA8, MAPRE3, MDH2, MS4A15, NAA80, NACAD, NDEL1, NKX2-1, NME7, NOL10, NPIPB2, OSBPL7, PBLD, PDXK, PIP4P1, POLG, PPM1F, PPP4R4, PRSS12, RAB18, REX1BD, RNF14, SH3TC1, SLC37A2, SMARCA2, SNX14, SRM, STING1, SURF1, THBS1, THRAP3, TJAP1, TMEM237, TNK1, UBE2I, ZNF347
Column: Supplementary_Data2.pdf-418-GDAP2

Genes (60): ABCB8, ACOX2, AP1AR, ARFGEF1, ARHGAP18, ATP6AP1, BAG2, BCL6B, CHSY1, CKLF, CT83, CYP1B1, DACT3, DDX51, DNAJC30, DUSP1, EBF1, EEF1AKMT2, FARP2, FEZ2, FXYD2, GHDC, GIT1, ISCA1, KAT6A, KLHDC8A, KSR1, LCMT2, LRRC8C, LRRC8D, LTBP1, MAP3K10, MGRN1, MTFP1, MYBBP1A, PDGFRB, PIR, PLD4, PLEKHH2, POLDIP2, PRRC2A, PTPRT, RAMP2, RIT1, RPRD1B, SCML1, SEMA3F, SEMA6D, SLC25A29, SLC25A40, SLC35A2, SLIT2, SNIP1, STRIP1, SURF6, TERF2IP, TP53BP1, TPP1, YTHDC1, ZNF787
Column: Supplementary_Data2.pdf-419-LAPTM4B

Genes (59): AGPAT2, AK1, ALKAL1, ANPEP, ARPIN, ASB9, BCAP29, CCDC127, CCM2L, CDK16, CNOT2, COA6, CROT, CXCR4, DHX9, FAM229A, FOXO6, GALK2, GCLC, GDF5, GPBP1L1, HHEX, HS3ST1, KHSRP, KLF10, LARP4B, LLGL2, MBNL2, NR1H3, OSBP, PFDN1, PPARA, PPM1M, PRELP, RARRES2, RASSF10, RBBP8, RDH16, RSAD2, SCART1, SCG2, SDSL, SLC27A1, SLC49A3, SMNDC1, THRAP3, TLR4, TMF1, TPM1, TRAF7, TSC22D2, UBP1, WNT7A, ZNF106, ZNF316, ZNF383, ZNF410, ZNF431, ZNF483
Column: Supplementary_Data2.pdf-420-ITGA3

Genes (59): ADGRD1, ANKFY1, ARHGEF5, ARID4B, CDC23, CDC40, CEP68, CLCN3, CRIM1, DEAF1, DMAC2, EIF5, ELN, FAM114A1, GNB1, IPO8, IRF3, KCTD19, LRPPRC, MANBA, MDM4, METTL16, MIX23, MOB4, NAP1L2, NOP16, NRROS, NSUN6, PAAF1, PANK3, PCDH9, PLPBP, PRKAB1, PRKACB, RAB31, RABGEF1, RBM5, RNF19B, ROCK1, RRAGB, RTCA, S100B, SCAPER, SCX, SELP, SGPP2, TMED4, TMT1B, TNRC6B, TSPAN7, TWF1, UQCRQ, VIRMA, VSIG4, VXN, ZBED8, ZNF266, ZNF318, ZNF415
Column: Supplementary_Data2.pdf-421-ARFIP2

Genes (60): ADAMTS5, ADGRG2, ALKBH4, ANKRD13A, ANKRD37, ATP8B2, CALHM6, CALM3, CDC5L, COX4I2, CTNNAL1, CYP4Z1, DDX5, DHX9, DIDO1, FAM114A2, FBXO34, FRAT1, GPATCH8, HDLBP, IMPA1, IRF9, KAT6B, KDM2B, KLF8, LBH, LRRN1, LSP1, MASP1, MID2, NECTIN3, NETO2, NR4A2, PAQR3, PARP14, PCNX4, PPP1R37, PPP6R1, RNF128, RRP8, RTL6, SCO1, SEPTIN4, SH3BP1, SIVA1, SLC43A2, SLF2, TCTA, THAP4, TMEM147, TOMM34, UBA2, USPL1, UTP3, VCPIP1, XPO6, ZBTB35, ZNF226, ZNF493, ZNF613
Column: Supplementary_Data2.pdf-422-CDPF1

Genes (60): ADCY6, APEX1, ARL4A, CCDC88A, CD244, CEP192, CHMP2A, CHP1, DHFR, DMTF1, DNM3, EDEM1, EFNA5, EGFL6, EPOR, GNL3L, GPN3, GTF2H1, ING1, KCNK5, KDM3B, KDM4A, KLF9, KLHL29, KRT7, LAMP1, LTBR, MAP2, MCMBP, MID1, MKLN1, MUC3A, NCSTN, PCDH12, PCDHAC2, PHRF1, PIGK, POGLUT3, POLR2H, PRICKLE4, PTK7, RAB3GAP1, SEC31B, SERINC3, SERTAD1, SMYD5, SRGN, TAF4B, TGFB1I1, TIMM17A, TMEM52, TMEM88, TRIP11, TTC22, UBE4B, UPF3B, VPS52, ZBED3, ZNF467, ZNF518B
Column: Supplementary_Data2.pdf-423-ZNF184

Genes (60): ABI3BP, AGTRAP, ANAPC11, ANKRD36, AP1G1, ARHGAP35, ASB7, ATF7, BBS9, BCORL1, CACNB2, CAPN7, CAPN8, CCDC8, CNN2, COQ10B, CPNE5, CSF1, CXCL13, CYP39A1, E2F5, ECRG4, EMID1, EXOC5, FAABTP, FBXO17, FHIT, FOXK1, GET3, GTF2H5, ITSN1, KIF25, KIT, KLF4, LRBA, MTFR1L, NR2F2, OGA, PFDN6, PHYHD1, PITHD1, PLEK, PLEKHF1, POMP, PPM1A, RRAGD, SDC4, SDCCAG8, SH2D3C, TDRD10, THOC5, TMEM14A, TNR, TRANK1, TSPAN2, TXNL1, UHMK1, ZDHHC9, ZNF568, ZNF865
Column: Supplementary_Data2.pdf-424-MUSTN1

Genes (58): AIG1, AMBRA1, ATF7IP, BMPR1B, CCZ1, CLEC7A, CMTM4, CORO1A, CSNK2A2, CYFIP2, DUOX2, DUSP3, EEF1G, EIF3K, ELOVL7, FBXO16, GPR68, HIC1, HOXC8, IFI27L1, IMPDH2, ITGB4, KARS1, KLHL42, LRP6, LTO1, MAGED1, MOCS2, OGFR, PDCD6IP, PER1, POLR1G, PRDX4, RCAN2, RELT, REPS2, RNF139, RNPS1, SDR16C5, SERPINB9, SLC38A9, SPTLC3, TDRD7, THNSL2, TMEM106B, TMLHE, TRABD2A, TRIM24, UBE2J2, UFD1, UPP1, WDR26, WFDC2, WIPI2, ZBTB16, ZNF549, ZNF675, ZNF865
Column: Supplementary_Data2.pdf-425-PODXL

Genes (58): ABT1, ACOX3, APOBR, ARHGEF3, ATE1, BLOC1S2, CACNG4, CAMTA2, CCDC71, CEBPA, CEBPZOS, CRB3, DGKQ, DHFR2, DNAJB4, EEF1D, EGFL8, EIF4EBP3, ERP29, FA2H, FAAH, FECH, FILIP1, HBA2, HYI, IFIT1, ILK, INPP1, KIRREL1, KLHDC8B, KRABD3, MAP3K4, MCC, MEA1, MMAA, MPV17, MYO1B, NBEA, NCKIPSD, NES, NTAN1, NUDT6, OSTF1, OVCH1, PFKM, PLXND1, PRKCE, RABEPK, RIOK2, RTRAF, SASH1, SCNN1G, SLC45A3, SNCG, SSU72, TMEM164, TMF1, ZDHHC5
Column: Supplementary_Data2.pdf-426-FOXL1

Genes (60): ARPP19, ARSK, ATP5MC2, BEX3, BIN2, CAB39, CEP350, COX7A1, CTPS1, CTSL, DNASE2B, DPP3, DRC8, EIF1, FBXO45, FHIP1B, FOXO3, IFT25, IL18, INTS14, KIAA1671, KLHL28, MDH1, MPP7, MTREX, NPM2, NR1D1, NRGN, NT5E, OARD1, OLR1, PELI1, POLDIP3, POLL, POLR2A, PREPL, PRKAR2A, RABEP2, RARRES1, RELCH, SDC4, SH2B1, SLC25A26, SLC35E3, SNED1, SOS1, SSRP1, ST6GAL1, STRN, TNNI3, TRIM44, TWIST2, U2SURP, UBXN4, USP10, UST, ZER1, ZHX1, ZNF548, ZNF688
Column: Supplementary_Data2.pdf-427-HSPG2

Genes (58): ABHD16A, ACAA1, ADGRG6, ALPL, ASCC1, ATP6V1G1, C1QB, C3, CASD1, CC2D1A, CC2D1B, CCND3, CHD2, CHMP7, CPT1A, CPT2, CUEDC2, CWC22, EDIL3, EFNB3, EIF2S2, GLI1, GMEB1, GPRC5C, H4C6, HEXD, ISG20, KHSRP, KLHL32, LEO1, MAP3K15, MDM4, MEF2C, PCDHGA12, PDE1B, PELP1, PLIN5, PRKAA1, PSMD5, PSMD6, PTGDR, RAB2A, RARA, RMDN1, RNF8, SLC2A11, SLC7A7, SLIT3, SNX11, TMEM65, TMOD1, WDR83OS, XBP1, ZNF250, ZNF484, ZNF684, ZSCAN25, ZSWIM7
Column: Supplementary_Data2.pdf-428-NCF2

Genes (58): A4GALT, AHNAK, ANKRD13A, AP3M2, ARL10, ASB8, ATP6V0D2, B3GNT7, BIVM, CLDN12, CMC4, COMMD8, DPP8, DUSP14, EIF4ENIF1, ELMO3, EXOC2, GAB1, GPAT4, HEATR6, HRH2, IFT172, KCTD17, KDELR3, LIN54, LYPLAL1, LYSET, MAN2C1, NDFIP1, NDRG1, NEDD4L, OVOL2, PEX13, PHKB, PLCL2, PLEKHG2, POLR2H, POM121C, RPP21, RSPH1, SAP25, SLAMF8, SLC16A9, SLC25A1, SLC36A4, SLC6A4, SMURF1, SP100, SRP72, TMC8, TMEM181, TSN, UNC5B, USP1, XPO1, ZNF248, ZNF629, ZSWIM9
Column: Supplementary_Data2.pdf-429-YWHAH

Genes (60): AARS1, ABCA9, AHCTF1, ALDH4A1, ATXN3, B3GLCT, BBX, C1RL, CAPRIN1, CELF6, COX7A2, CREG1, CRK, CYB561A3, CZIB, DDX60L, DTNBP1, EDIL3, ENKD1, EXOC3, FBXO25, FSTL3, GGT1, GLUL, HAAO, IGSF8, IMMT, JOSD1, KATNA1, KLHL11, KLK11, LIN7A, NEMP2, NFE2L1, NR1H3, NUBP2, PLEKHM2, PLIN3, POLD3, POMGNT1, RECQL, RILP, SAP18, SFXN1, SHQ1, SLC35B1, SNX33, SPATC1L, SRRM1, SSRP1, STAG2, TAC4, THAP11, TMEM18, TMPRSS3, UBXN10, UHRF2, URI1, WDFY4, YTHDC1
Column: Supplementary_Data2.pdf-430-CASP6

Genes (58): ACAA2, ACACA, ACYP2, AMMECR1, ANKRD12, AP5S1, ARID2, ARRDC4, ATG10, ATP1A1, CADPS2, CCT7, CD1B, CD37, CHST14, CIDEB, CLN6, COL4A3, CTTN, DACH1, DCAKD, DEAF1, EIF4A2, ERCC8, EREG, FOXD3, GALNT18, GFOD1, GPR132, HOXB3, ICMT, IL16, ITIH4, KDR, MOB3A, MOSPD1, MTCL1, NBPF1, NMT2, NPM3, OBSL1, OSBPL7, PAPSS1, PDS5B, PHLDB1, QRICH1, RAD21, ROBO1, RTN4RL1, SACK1H, SEMA3G, SPNS2, ST6GALNAC1, TMEM160, UFL1, VWA8, XPC, ZFP1
Column: Supplementary_Data2.pdf-431-ACTL6A

Genes (59): ABHD17C, ADAMTS10, AKT1, ANKRD9, BIRC7, C1QC, CHPF, CLDN5, CNOT3, COPE, CTNNBIP1, DDX49, DSC2, ECHDC2, EIF1AX, FCGR2B, FSTL1, GIMAP4, GLG1, GLIPR2, GYS1, KCNS3, MPC2, NDNF, NLRP1, PAK2, PDE5A, PGAM5, PGM2, PHF13, PHPT1, PKIA, PKN2, PLAA, POFUT1, PPP6C, PTPRK, RASGRF1, RCOR3, RECK, RETN, REV1, REX1BD, SAYSD1, SEL1L, STOML1, STXBP1, SUMO1, TGFB2, TMEM150A, TMEM238, TRANK1, TRIM37, TSHZ2, UBE2K, UBQLN4, ZC3H13, ZNF101, ZXDC
Column: Supplementary_Data2.pdf-432-WDR81

Genes (59): ABL2, ADAR, ADGRF5, BTBD2, CD58, CHMP3, CPEB4, DLGAP1, DNAH14, DTX3L, EFHD2, EID1, ERV3-1, ETV4, FCER1A, FKBPL, FOXF2, GSTM3, HADHB, HFM1, HMGXB3, JADE2, LAMTOR3, LAT, LIFR, LSAMP, MED30, MEX3C, MEX3D, MTG2, MTRES1, NDUFB9, NDUFC1, NME3, NONO, PHACTR4, PICK1, PLCD3, PSMD9, PWWP3A, RABGAP1L, RER1, RGL3, RNF216, SCRN3, SELL, SERPINB6, SLA, SLC16A12, SLC1A1, SNX3, STX3, TKFC, TLK1, TPBG, WLS, ZNF441, ZNF512, ZSWIM9
Column: Supplementary_Data2.pdf-433-DYNLL1

Genes (60): ADAM19, BCAP31, BZW2, CAST, CEACAM1, COQ9, CYP27C1, DSEL, EP400, FOXQ1, GASK1B, GDF15, GULP1, H1-0, HMGXB4, IGF1R, INCA1, ITGB5, KCNQ1, KHDRBS3, MAPKAPK5, MCC, MEGF9, MLKL, MON2, MRAS, NAA20, NANOS1, NELFA, NKD2, NMRK1, P2RY14, PARN, PCDHGB7, PDZD8, PHF19, PNPLA6, POLR2I, PROM1, PTMS, RAB4B, RBM38, RNF125, RNF34, RPRD2, SEC23IP, SIGMAR1, SPHK2, SRP68, STRBP, THOC5, TMEM44, TMTC2, UBP1, WNT11, YWHAH, ZBTB48, ZDHHC14, ZNF207, ZNF284
Column: Supplementary_Data2.pdf-434-FAM210B

Genes (60): ADAMTS12, ANXA3, BAHCC1, BRI3, CABIN1, CCT8, CDIPT, CIMAP1B, CNTN1, DRD1, DSEL, EIF3G, ESRP1, FDFT1, FEM1A, FGL2, FIBIN, FIP1L1, GALNT17, GLDN, GPR155, GSTM3, HACD1, IBA57, IL18RAP, INF2, IP6K1, KLHL5, LCMT1, LYSMD4, MAP3K14, MAPK12, NATD1, NECTIN2, NELL1, POLR2K, PREX2, PRKCI, PSMG2, RALBP1, RNF144A, SEC63, SECISBP2L, SETX, SH3PXD2B, SNAP47, TAF8, THAP11, TKT, TMEM123, TNPO1, TRAPPC2, TRAPPC9, TUSC3, VMO1, WDR7, YY1AP1, ZBTB18, ZBTB40, ZNF844
Column: Supplementary_Data2.pdf-435-CCAR1

Genes (55): ABCB7, ABCC4, ANK3, ANKEF1, ANO6, ASF1A, CAVIN1, CCL18, CCL24, CD69, CUEDC2, CYSTM1, D2HGDH, DARS1, DEGS2, DST, EIF3E, ELAC2, FKBP10, FKBP7, GPBP1, HK3, HOXA10, HPN, HSPB8, IFIT5, MAP2K5, MC5R, MLLT1, MTMR1, OSGEP, PARD6G, POLR1B, POLR1E, PPARGC1B, RAD54L2, RMP64, SET, SOX18, SPG21, TACC2, TBCC, TCP1, TEAD4, TIMM21, TM9SF2, TMEM177, TMEM50A, TNFSF14, TNFSF9, TSPAN13, UPF3B, UQCRC1, ZKSCAN5, ZNF322
Column: Supplementary_Data2.pdf-436-ABR

Genes (58): ANGPTL2, ANXA6, ARFIP1, ARHGAP8, BRINP1, CACTIN, CCL14, CDC42EP2, CERS5, CHCHD7, CHMP2A, CHMP2B, CNKSR1, COG7, CPED1, DACT2, DISC1, EFCAB13, FGFR4, FOXN2, GBP1, GPALPP1, GPC3, HABP2, KDF1, LCP1, LEPR, LSM14A, MED31, MPHOSPH8, MT1E, MUL1, NCOA4, NFX1, NLRC3, PAPPA, PI4K2A, POLG, PPP2R5C, RALA, RASSF10, RBBP5, REEP4, RETREG3, RRN3, SMC5, SOWAHB, STEAP3, SYNRG, TXNDC5, UBD, UBQLN4, UFL1, UFM1, XIAP, XRCC6, ZFYVE26, ZNF345
Column: Supplementary_Data2.pdf-437-ZNF837

Genes (59): ABHD4, ADH5, AJAP1, ARAF, CASR, CLN3, CNOT10, CRELD2, DPP8, DYM, EEF1E1, EEIG2, ENKD1, EXOSC1, FAM13A, FAM50B, FGFR2, FGGY, GPHN, HCST, HDAC6, IK, KDM1B, KIF1C, LIX1L, MID1, MIS18BP1, NCF4, NFKBIB, PDCD7, PER2, PIK3CG, POLD1, POLR3E, PPM1L, PSIP1, RHEX, RNPS1, ROM1, RRAD, RSU1, S100A16, SBF2, SCAF4, SEC14L3, SERP2, SH3PXD2B, SMC1A, SP2, SUCNR1, TAPBP, TC2N, TEN1, TMED1, TRPM2, UBLCP1, VAT1, YKT6, ZNF254
Column: Supplementary_Data2.pdf-438-COMMD6

Genes (59): ABCE1, AEBP1, BMI1, CCDC91, CCL17, CLDN11, DISP1, ENTPD6, EPRS1, FBLN1, FBXO46, FKBP1A, GLG1, GTF2H4, GTF3C1, GZMA, HOMER2, ING4, INHBA, INTS1, ITSN1, KLF9, LDLRAD3, LIPE, M6PR, MPHOSPH8, MTCL2, MTMR4, MYO9B, NCOR1, NKAP, NLRX1, OSBP, PCBP2, PFKM, PLEKHF2, PLEKHH1, PLIN1, PNKP, PRKCA, PRKCQ, PRPF38B, PRRG2, PSMG1, RMDN1, SALL2, SELENBP1, SLC25A28, SLC30A9, SLC4A2, SOS2, STX10, STX5, TMT1B, UBE2G1, UBE2R2, ZNF337, ZNF445, ZSWIM8
Column: Supplementary_Data2.pdf-439-RTF1

Genes (59): ADCY9, ANKMY1, ARHGAP28, ATP1B1, AXIN2, BTBD9, CALM3, CCDC9B, CHIC2, COMT, DCTN2, DHRS13, DMAC2L, DOK3, DUSP11, ENDOD1, ENTPD3, FAM110B, GIMAP1, GLMP, HAGHL, HAUS4, HEBP2, ICE1, IQGAP2, KIAA0753, LST1, LTBP2, LUC7L2, MACROD1, MAML1, MBTPS2, MORC4, MTA2, MYCL, NCOR2, NDUFS2, NUDT22, PCLO, PDGFRA, PHF21A, PLS3, POP4, RBMXL1, RMC1, SERGEF, SKAP2, SLC4A7, SPRED1, SPTB, SPTLC1, SSBP1, TINAGL1, TMEM248, TMEM53, UCN3, VARS2, VSTM4, ZNF706
Column: Supplementary_Data2.pdf-440-NCOR2

Genes (59): ACP6, ARHGAP6, ARMC1, BTD, CD2, CDC42SE2, CENPV, CHMP1A, CILK1, CIZ1, CMBL, CNKSR3, CORO7, CPSF7, DDIT4, DDR1, ECSIT, EIF2B3, EMB, FUZ, HYAL2, IL17RC, KHDRBS1, KIF13B, LGR6, MAP3K6, MCFD2, MICAL3, NAXD, NKIRAS1, NKX2-8, NPFF, NUP98, OSCAR, OTUD5, OXA1L, PIK3CB, PIR, PLA2G10, POLDIP3, PPIL6, PPP1R8, PSEN1, PTPN9, RAB11FIP2, SH2D4A, SLC2A13, SLC35F2, SPARCL1, SRSF6, TFDP1, THAP3, TRIM44, VASH1, ZNF124, ZNF155, ZNF251, ZNF324, ZNF43
Column: Supplementary_Data2.pdf-441-ABHD8

Genes (58): AGR3, B4GALT3, CASZ1, CCNI, CD44, CDC16, CLEC10A, CNKSR1, CNTN3, CREB3L4, CRISPLD2, DDX60, DXO, EIF2S1, EMID1, F11R, FHL3, FXYD1, GGA1, GGCX, GHDC, GNG7, GNLY, IRF9, LRCH1, LRRC32, LRRC37A2, MED7, METTL16, MGAT5, MORC3, MSH3, MTMR10, MYH14, MYO9A, NDUFV2, NUP58, PBX1, PLA2G1B, POU2F3, PRCP, RALGPS2, RASSF5, RHNO1, SEC62, SFT2D2, SH3BGRL, SLC16A6, SOX4, SUCLG2, SYNGR2, THG1L, TMEM268, TRIM25, TRIP6, UBOX5, USP47, ZFTRAF1
Column: Supplementary_Data2.pdf-442-RNF39

Genes (58): ABCA5, ABCF2, ACBD3, ATXN7L3, BBS4, BET1, BRINP1, CASS4, CDIPT, CLASRP, COPS7A, CTXN1, DDX17, DHCR24, EEPD1, EFNB2, EPAS1, ESYT3, FAM43A, GBP1, GRHPR, HLA-DRA, HOXB5, HPF1, IL4R, KHNYN, KIF1C, LTBP3, LYPLA2, LYPLAL1, MACC1, MAP3K5, MAPKAP1, MAPKAPK5, MAST2, METTL26, PDE8A, PIK3AP1, PNPLA8, PRG4, RMND1, RRM1, RTL8C, SEMA3A, SERPINE1, SLC16A10, SRI, SUZ12, TAF1C, TATDN1, TMEM74B, UAP1L1, USP13, VPS11, WDR33, ZBED4, ZNF593, ZSCAN16
Column: Supplementary_Data2.pdf-443-CCDC57

Genes (59): ACKR3, APOL6, ARFGAP3, BCLAF3, CABLES1, CAMSAP2, CCDC88C, CD276, CDC42BPG, CFDP1, CHCHD4, CNOT1, CNOT9, COG8, CTR9, DCAF8, DDHD1, DEPP1, DGKD, EFL1, FBXW2, GPX7, GTPBP6, INSR, ITGB8, KCNQ5, KIF25, MAVS, MBD2, MID1IP1, MORF4L2, NIPSNAP1, NSMAF, NVL, OSBPL5, PAIP2, PDE8A, PPP4R3B, PTH1R, RFX2, RUSC2, SDK1, SELENOP, SH3BGRL2, SHANK2, SLC50A1, SRPK1, TAP1, TESC, TGFB1, TMEM170A, TRAPPC11, TREM2, TRIM55, TRIM8, TSPAN14, TTLL11, TXNDC17, ZNF250
Column: Supplementary_Data2.pdf-444-CDON

Genes (57): ABCC10, ABCG1, ATPAF1, BACE2, BAIAP3, CACNA1H, CDKN2AIP, CLIC1, CNPY4, COA3, COQ7, CREB1, CSF3R, CTNND1, DAP3, DCBLD1, DEPTOR, DPP4, EGR3, FAM120B, FHIP1B, FMOD, GRHPR, GTF2F1, HGF, HMCES, ISY1, KCNAB2, KLHL11, LMBR1L, MAF, MOCS1, MSH5, NFE2L3, NOTCH3, OAZ2, PAQR8, PCDH20, PCDHB7, PIM1, PLOD1, PPP1R18, PTN, PURB, PWP2, RGS16, TFB1M, TFCP2L1, TGFBR2, TGIF1, WASF3, ZFP36L1, ZHX3, ZNF473, ZNF510, ZNF682, ZNF835
Column: Supplementary_Data2.pdf-445-PRKAR2B

Genes (60): ADH1C, ANKRD13C, APEX2, ASCC1, ATP10A, ATRAID, BOC, BUD23, CAB39L, CCDC125, CLIP4, CYGB, DCDC2, DOK4, FAM168B, FCN3, FLRT3, FPGT, GNA13, GTPBP2, IDUA, KIF13A, LAGE3, LPIN3, MCOLN3, MFGE8, MIA2, NAA50, NLN, NUBP1, NUDT9, PSME2, PTPRA, RAB11B, RABAC1, RABEP1, RAD23A, RRP15, SCARB2, SCCPDH, SMIM29, SMTN, ST6GALNAC2, STK36, TBX21, TCAIM, TERF2, TESC, TLN1, TSPYL5, TTC17, TXNRD3, UBE2G1, UBXN1, WDR44, XAF1, ZBTB35, ZBTB5, ZNF544, ZNF835
Column: Supplementary_Data2.pdf-446-ZNF709

Genes (60): AGPS, ALDH2, ALKBH5, ALMS1, CFDP1, CHST10, CRTC2, CTCF, DTWD1, DYRK3, EBAG9, FAM171A1, FCN1, GDF10, GRIN2A, GUCY1A2, GYG1, HMGB1, IRGQ, KCNK17, KIAA1671, KLHL9, LAMA3, LIMS2, LZTS1, MINDY2, MKRN2, MYC, NCDN, NIPSNAP3A, NONO, OTULIN, PCTP, PEAR1, PNMA2, PTP4A3, PYROXD1, RAC1, RBM43, RIOX1, RNF10, RO60, RPGR, SETD3, SLC30A7, SLC35A1, SLC35A2, SNX27, STX3, TCTN1, TMEM176B, TP53I3, TSPYL1, TTLL6, URGCP, USP54, WDFY4, ZBTB18, ZNF260, ZNF692
Column: Supplementary_Data2.pdf-447-PNMA8B

Genes (60): ABCD2, AP5S1, ARHGAP15, ATXN3, BLOC1S2, CD2, CMIP, EIF3G, EIF3H, ENC1, EPPK1, ETFB, EZR, FAM120A, FLCN, FMO3, GPR174, HPCAL1, HRH2, HSDL1, IL18R1, IRF8, KAT6A, LYRM2, MAL, MBTPS1, MSN, NANOS1, NHERF2, NRARP, PDGFRL, PDIK1L, PGGT1B, PMP22, PTGER4, RAPGEF1, RBM23, RGP1, RPGR, RSBN1, S1PR4, SCNN1B, SH3GLB1, SLC10A7, SLC25A1, SLC34A2, SNX6, STK40, SUPT6H, SYK, SYT16, TAPBP, TMED7, TMEM256, UBFD1, USP14, WHR1, ZCCHC14, ZDHHC5, ZMYND11
Column: Supplementary_Data2.pdf-448-USP16

Genes (60): ABCA9, BIRC7, BYSL, CD36, CDH11, CEP120, CLTB, CMTM7, DGCR6, DIS3L2, DNM2, DUSP7, EBNA1BP2, EEF2, GCH1, GSPT1, GSTA4, H2AC11, HLA-DOB, HUS1, IER3, IRAK1BP1, IRX1, JAM2, JAM3, KCNMB1, KCTD15, KIAA0513, KLC1, LRRC20, MED10, MPLKIP, NOP10, NOTUM, NYNRIN, PCNT, PHF23, PIM2, PIP4K2A, PPP1CC, PRRC2B, RAC2, SGK3, SLC43A1, SMURF1, SPRY3, STAP2, SYNRG, TLE2, TLN2, TMEM126B, TMEM230, TRPM4, USP18, WNK3, ZFAND1, ZFP28, ZNF236, ZNF358, ZNF562
Column: Supplementary_Data2.pdf-449-THSD4

Genes (58): AHCYL2, ANKRD36C, APH1A, AQP3, ARID4B, BTN2A2, CAMTA2, CARNS1, CD96, CST5, DMXL2, DPH1, DTX2, DYRK3, EDC3, FCRL6, FN3KRP, FOXRED2, GBF1, GNB1, GOLGA5, GPD1, GRINA, GTF2H4, GTF3C3, HSBP1L1, IGSF3, IMP3, MED26, MSRB3, MYL12A, MZF1, NFATC2, PAK6, PCDHGB4, PDPR, PFN1, PHACTR1, PRPF38A, PYGO1, SAMD3, SH3KBP1, SLC35A4, SLC35B2, SLC75A1, SLC7A2, SMAD4, SMARCA5, SPSB1, SULT1A1, TCIRG1, TOMM6, TTC1, TYW1, ZC4H2, ZNF155, ZNF497, ZNF581
Column: Supplementary_Data2.pdf-450-HNRNPC

Genes (60): ANKRD10, ARL1, ARRB1, CAV2, CCNG2, CD247, CELF6, CFI, CLEC12A, CNNM2, DDIT3, DDX59, DHRS12, EIF2B1, EMILIN1, GALNT18, GPR108, HSPBP1, ID4, ITGA5, KANK1, KCNMA1, KDF1, LAT2, LMO2, LTB, MCM7, MINK1, MOB1B, MRTFA, NDUFAF8, NPM2, PCBP4, PCDHB7, PIEZO1, PIGQ, PIK3CD, PLEKHG3, PMF1, PPIL1, PRICKLE3, REV3L, RNF135, RSRC2, SH3D19, SMAD7, TMEM115, TMEM42, TMEM64, TNFSF9, TRIM37, TXNL4A, TYW3, UBE2B, VASN, WNT3, YIPF2, ZC3HAV1, ZNF436, ZNF517
Column: Supplementary_Data2.pdf-451-FZD7

Genes (58): ABHD4, ADIRF, AP1AR, ARMH3, ASCC2, ATP8B1, B3GALT6, BCAR1, BMF, BOK, CCDC92, CEP85, CES3, CORO2B, CSRNP1, CXCL17, DRC11, EMC6, FBXO45, FCF1, FZD6, GTF2H5, HHAT, IMPA2, ITPKC, KIF16B, LRG1, LRRFIP2, LRRN3, MAGI2, MCCC1, MCM7, MTX3, NBN, NDRG4, NDUFS4, NELL2, NFXL1, OLFML1, PCDHGB5, PCDHGB7, PCK2, PDE9A, PLCG2, RBMXL1, RFT1, RND1, STRADB, TCEAL2, TCP11L2, TMPRSS3, TMUB1, VPS13D, VPS45, ZMYM5, ZNF197, ZNF703, ZNF784
Column: Supplementary_Data2.pdf-452-P3H1

Genes (57): ACY3, AMPD2, BTG2, BTRC, CACNA2D3, CASP7, CLEC16A, DHX34, DLX4, DYNC1LI2, ENPP4, FAAP100, FXYD5, GBA1, GIMAP7, HAAO, HPGDS, HVCN1, ITIH5, LANCL1, LMOD1, MAPK10, MAPK8IP2, MIB1, NFIA, NPIPB15, NR3C2, PANX2, PLEKHB2, POU2AF1, PPM1K, PPP3R1, PRUNE1, PSMB4, RFX3, RNF168, SET, SETBP1, SLC9A5, SORBS1, SOS2, SP4, STRBP, THSD7B, TMCC1, TNFRSF10B, TPSD1, TSG101, TSPAN15, TYK2, ZBED5, ZKSCAN3, ZMIZ2, ZNF423, ZNF431, ZNF853, ZSCAN9
Column: Supplementary_Data2.pdf-453-HOXC6

Genes (59): ACE, ADAMTS6, AGPAT5, AMD1, APTX, BAZ1A, CD99, COX16, CX3CL1, DAGLB, DALRD3, DAPK1, DUSP8, EMC3, EML4, EXOSC5, FAM168A, FBXO21, FSTL4, FYN, FZD6, GAREM1, GIMAP2, GLT8D1, GPHN, GTF2H3, HOXD8, IL1R1, JTB, KPNA4, LRWD1, MBD5, MEX3B, NENF, NOL6, NUDT8, PGR, PLA2G10, POFUT3, POU2AF3, RAB11FIP1, RAB22A, RMND5A, RSPO2, SAP30L, SERTAD2, SESTD1, SLC61A1, STT3A, SURF4, TCP1, TRIM54, UFC1, ZBED4, ZNF286A, ZNF317, ZNF526, ZNF584, ZXDB
Column: Supplementary_Data2.pdf-454-GRPEL1

Genes (58): ACACB, AHDC1, ARHGAP15, BCAR3, BLTP1, BROX, CAPZB, CFL2, CIAPIN1, CNST, CSTB, CYBB, EVPL, FBXW11, FOXN3, FRS3, FXYD1, GALNT10, GIPR, HNRNPUL1, JPT2, KIF1B, LCP2, LGALS1, LRCH1, MAML2, MB, MED20, MFAP3, MTMR4, NAPA, NCOA2, NDRG3, NYNRIN, POLD2, PROM1, RAB1A, RAB4A, RAD23A, RNF111, S100A6, SEC24A, SF3A3, SMG5, SPG11, SPSB3, SRD5A3, TM4SF1, TP53BP2, TSC22D1, TTLL4, UBE2V2, UCHL5, WASHC2C, ZMAT1, ZNF25, ZNF516, ZNHIT6
Column: Supplementary_Data2.pdf-455-DCTD

Genes (60): ABCD1, AP2S1, ARNT2, BBS2, BMPR2, BOLA3, CEP192, COPS3, DDX5, DHRS7B, DOK5, DYNC1I2, GTPBP1, HIF3A, HINT3, HOXC10, ICE1, KANTR, KLHDC10, MAPK13, MCRIP1, MCTP2, MED13, MIX23, NEXMIF, OSTM1, PADI2, PDHB, PLAAT4, PLCG1, POFUT3, POLR2B, PPP1R12C, PPP2R3A, PPP3CC, RASL11B, RNF103, SACK1G, SAMD8, SEL1L3, SH3BP5L, SHISA4, SIGLEC7, SKIC3, SLCO2A1, SMAD5, SOD3, SPCS1, SPOCK2, STK32B, TLE5, TMEM201, TMEM209, TSPAN17, WAC, WDFY2, WHAMM, ZDHHC16, ZNF189, ZNF780A
Column: Supplementary_Data2.pdf-456-RASD1

Genes (57): ARMC7, BOLA1, CHADL, CHCHD1, COQ2, ELOVL1, ERLIN1, GJB1, GLT8D1, GUF1, HEG1, IRX3, ITFG2, KDM1B, LCMT1, LIN7C, LRRFIP1, MBIP, MYO1C, NDUFV3, NLN, NUP88, OAF, PACRGL, PDCD7, PENK, PGM2L1, PGRMC1, PHLDB2, POP7, PPP1R15A, PPRC1, PTPN13, RAB17, RNF38, RUVBL1, SDHAF3, SDSL, SH3PXD2A, SNRPE, SNX4, SRSF9, SYPL1, SYTL5, TCEAL1, TCP11L2, TESK1, TIGD5, TNFAIP2, TRABD, UBA2, UNG, USP15, ZDHHC2, ZMYM2, ZNF628, ZNF862
Column: Supplementary_Data2.pdf-457-MAGI3

Genes (60): ATXN2, BEND7, BOD1L1, CAMKK1, COA5, COQ10A, COX10, CPT2, CSE1L, CSNK1G3, CTXN1, DAD1, DDX17, DDX28, DPH3, DVL2, ELOF1, EPG5, EXT1, GGA2, GLIS2, GPM6A, GPR176, HDGFL3, HIRIP3, HLF, ID1, ITGB2, KAT2B, KAT7, MAN1A2, MAP1LC3C, MCCC2, MDK, MMS19, MTX1, MYOCD, NCF4, NPTXR, OGFRL1, ORAI1, PAK6, PARL, PDPN, PFN2, PHF11, POLI, RAP2C, RIPOR1, RNF113A, RPUSD4, SERP1, SHF, SLC16A4, SLC51B, SNX22, TFEC, TGDS, TRAPPC10, TSLIG3A
Column: Supplementary_Data2.pdf-458-DES

Genes (59): AARS2, ANKRD46, ARL4D, ASMTL, BCL9L, CCN1, CD163, CDR2L, COQ8B, CREBRF, CTNNB1, DNAH1, DOCK10, DPEP2, DPM1, EEF1AKMT4, EVA1A, EXOC4, FNDC10, GRIA1, HECTD2, HLA-A, IDI1, IFT54, INTS12, KMT2C, LBH, MAPK4, MED23, MYO5A, NOM1, NUDT22, PEDS1, PPM1B, PRDM4, PTGIS, PTPN23, PTPRF, RAB24, RETREG2, RHBDF2, RNF130, SCMH1, SGPL1, SGSM3, SGTB, SP100, ST7L, SUCLG1, SUSD6, TBC1D8, TBL2, TDRD7, THBD, TOX4, TRAF6, TRMT2B, TSPYL4, TXN2
Column: Supplementary_Data2.pdf-459-ORAI3

Genes (59): ABCD4, ADAMTS6, AFG2B, ARHGEF10, ARHGEF10L, CEP95, CIAO2B, CLEC14A, COX16, CPSF3, DEGS2, DUOXA1, EPS8L1, FOLR1, FPR3, GJA5, GPANK1, H3-3B, HABP2, ING2, ITGAX, ITPKC, KMT2C, LSS, MAP4K4, MBNL1, MEIS2, MS4A6A, PBXIP1, PDIA4, PEAK1, PIAS3, PLCE1, POU2F3, PTPN21, PTPN5, PYGB, RAB13, RALGAPA1, RHBDD3, SATB1, SCARB1, SF3B3, SLC1A4, SLC25A36, SMIM12, SREBF2, STOM, SUGP1, TCIM, TENT4A, TFB2M, TIGIT, TMOD2, UBN1, UTP18, VLDLR, ZBED1, ZNF76
Column: Supplementary_Data2.pdf-460-SACM1L

Genes (58): ACKR1, ARFGAP3, ARHGAP8, ARL4C, ARSL, ATAD2B, ATF7, B3GALNT2, BMP2K, CAV1, CCDC134, CCL23, CCNG1, CHPT1, CLDND1, CNOT12, COX19, CYBA, DARS2, DCTN4, DPT, EID2, FAM117A, FGA, G0S2, GPC3, GPIHBP1, HERC1, HTRA1, ITGA2, KDM8, LAMTOR2, MAP4, NCKAP5L, NUMA1, PKIA, PLP2, PPP6R3, RAB10, RIT1, RNF185, RPF2, SCPEP1, SCX, SH3KBP1, SIRPG, SOCS1, TACO1, TADA1, TATDN1, TFAP4, TIPE2, VIRMA, WDR70, WWTR1, ZNF574, ZNF618, ZNF766
Column: Supplementary_Data2.pdf-461-MSH3

Genes (59): ABTB1, AGAP2, APBB3, APOL1, BABAM2, CD248, CDK7, CDK9, CFD, COA7, CPSF4, CYB5R4, CYYR1, DAB2IP, DTX1, DVL3, ELMOD3, FBXL17, FLII, FREM2, GAA, GDE1, GNL2, HMGB1, HPS5, HSD17B11, IL32, KANSL1, KCMF1, MAN2B1, MAX, MFN2, MMP24, MNT, NEDD9, NUDT2, PAIP1, PCDHGB3, PCSK7, PHF10, PHKA2, RAPGEF1, RBPJ, SF3B1, SH2B3, SIGIRR, SLBP, SLC20A2, SLC29A1, SNX24, SPSB3, TCTN1, TMEM11, TUBGCP3, UBE2E1, USP35, USP5, ZBTB14, ZNF263
Column: Supplementary_Data2.pdf-462-CD300LG

Genes (58): ACSM3, ADAP1, AIG1, ARK2C, BAALC, BANK1, BRINP3, CABLES1, CALHM6, CAPN2, CASP3, CCNJL, CDK5R1, CEP57, CHMP3, COPS4, CRIPT, CYP4Z1, DRAM1, DTD1, DTD2, FIG4, FILIP1, FLII, GALNT5, GANAB, GPRASP1, HEYL, HS2ST1, ITPRIP, LPXN, MEF2A, MTR, NFATC3, NPR3, NRK, PAIP1, PLEKHF1, PLPP1, PLPP3, PNRC2, PSEN2, PTTG1, SERINC2, SMAP2, SMIM19, TBL1X, TMEM216, TMEM243, TOE1, TPPP, YME1L1, ZBTB40, ZC3H4, ZDHHC14, ZNF142, ZNF585B, ZNHIT2
Column: Supplementary_Data2.pdf-463-KLRC3

Genes (58): AP4B1, APOBEC3F, ATRNL1, AZIN1, B2M, BRD1, CCDC134, CCDC68, CCND3, CD1C, CD207, CLN6, CLN8, CMTM6, CS, DOCK7, EHF, FBXL3, FBXL4, FGD1, HADH, HOOK1, ITIH4, LGI3, MTRF1L, MYO10, NBR1, NUMB, OTUD1, PEX10, PKD1, PMM1, PTPN22, RASGRP3, RIPPLY3, RNF123, SEC14L6, SERINC5, SESN2, SLC39A1, SMCHD1, SMG7, SMIM3, SOCS5, TGFBI, TMEM127, TMEM41B, TMOD3, TNRC6C, TPMT, U2AF2, UQCC2, VCL, WDR75, WWP1, XPC, ZBTB47, ZFTRAF1
Column: Supplementary_Data2.pdf-464-LEPROTL1

Genes (59): ACLY, AKAP17A, ALCAM, ATP6V0A1, AUP1, CARM1, CD164L2, CEP44, CLU, COL13A1, DDAH2, DMXL1, ECD, FBXO32, FBXO34, FOLR2, FTH1, GFM2, GXYLT2, HBA1, IL18, INPP5J, ITPR1, KPNA5, LRRC23, MAGED1, MAP7, MED16, MED21, MTMR6, NAA60, NME4, NR4A3, NTAN1, PALM3, PGLS, POPDC2, PSMD3, PSME3IP1, RBM6, RIMS4, RND1, RRN3, RSPRY1, SAMD9L, SH2B1, SIK3, SIPA1L3, SIRT2, TGDS, THSD4, TMEM165, TOMM40L, TRAPPC6A, TXNDC16, WARS1, ZC4H2, ZMYND8, ZNF709
Column: Supplementary_Data2.pdf-465-LONRF2

Genes (59): ARAP3, AREG, ARMCX6, CASP10, CDC50B, CDKN1B, COL17A1, CSTF1, CTBP1, CXCR6, DNAAF10, DUS1L, EVC, EXOSC4, FAM149B1, FAM3A, FTSJ1, FYRD1, GADD45A, GPKOW, HACE1, HADHA, HDDC2, IFI27, IL4R, IMP3, ITGA2, ITGA3, LHFPL6, LRRC61, MAL2, MANBA, MARK1, MUC1, MUS81, MXRA8, NEBL, PARP10, PHKA1, PILRA, RAB2A, RBFOX2, RNF44, SCN4B, SEPTIN9, SMARCB1, ST7L, TAOK3, TFG, TIMP3, TMEM108, UQCRC2, UTP3, VPS18, WDR19, WDR48, ZNF292, ZNF710, ZSWIM8
Column: Supplementary_Data2.pdf-466-CD37

Genes (56): AAK1, ALDH6A1, ARRDC2, ATP2A3, CAPG, CARD16, CCNH, CCR2, CTC1, CTDSP1, EIF4G2, ERH, FAF1, FZD1, GFM2, GTPBP3, H4C2, HK1, IFNGR1, IPO11, ITGB8, KCND1, KCTD7, KIAA0232, KLRG1, LIMK2, LMBRD2, LYSMD3, LYVE1, MAP2, MIGA1, NDUFAF8, NOG, NR2F1, PANK2, PLA2G15, PTER, PUM2, RAPGEF2, SARM1, SAT2, SEC61A1, SETD4, SLC25A45, SLC5A9, SPON2, SRSF12, STYXL1, SUDS3, TMEM116, TMEM163, TNFRSF10B, TPCN1, UBE2A, ZFHX4, ZNF592
Column: Supplementary_Data2.pdf-467-TRAPPC13

Genes (58): AAAS, APEH, ARHGEF10L, ARHGEF25, ARPC1B, ASH2L, CCNC, CDK6, CDPF1, CITED1, COX15, DACT2, DGUOK, DHX58, DOCK5, DOK2, DUSP23, ECSCR, FMO2, FOXO6, FRYL, GRIN3B, HLA-DQA2, HOXB7, HPRT1, ILDR1, LRFN4, LTBP4, MBOAT1, MED13, MTNR1A, NDUFA12, NEO1, NFE2L2, PAICS, PBX3, PDGFD, PDPN, PIGF, PRKAA1, RACK1, RHOJ, SAMD8, SENP3, SLC35E4, SLC41A3, SPTSSA, SULF1, TFEC, TMEM62, TMEM87A, TXNDC15, TYROBP, VDAC3, VIPR1, VKORC1L1, YME1L1, ZDHHC9
Column: Supplementary_Data2.pdf-468-GATA5

Paper: PMC12486367 (part 8 of 9)
